Paper: PMC4245938
Source: Rummagene, which extracts columns of genes from supplementary tables. Genes are given as human symbols even where the study used another organism, and not in the table's order.

Column: supp_gku1034_nar-01827-x-2014-File008.pdf-0-Ctrl
Caption: SUPPLEMENTARY DATA
Genes (16): USP1, USP10, USP12, USP14, USP15, USP16, USP17L2, USP18, USP3, USP4, USP5, USP6, USP7, USP8, USP9X, USP9Y
